Paper: PMC10753896
Gene lists read by software from the paper's tables and supplementary files (Rummagene). Names were converted to human gene symbols, whatever the organism studied; row order is not kept.

Column: nn3c07717_si_006.xlsx-Sheet1-Table_S1_Reagents_and_resources_table
Caption: nn3c07717_si_006.xlsx
Genes (11): ACKR2 AKT1 CD81 CD9 GAPDH GOLM1 ITGA2B ITGB3 RUNX2 SEZ6L TSG101
